Paper: PMC6498820
Source: Rummagene, which extracts columns of genes from supplementary tables. Genes are given as human symbols even where the study used another organism, and not in the table's order.

Column: JMD2-47-9-s001.docx-0-Gene
Caption: Appendix S1: Methods, Supplementary figures and table  Click here for additional data file
Genes (5): CTTNBP2, MUC5B, PRSS58, SLC18A2, ZNF775
